Paper: PMC8550965
Source: Rummagene, which extracts columns of genes from supplementary tables. Genes are given as human symbols even where the study used another organism, and not in the table's order.

Column: 41375_2021_1235_MOESM2_ESM.xlsx-MUTZ-3_RUNX1-Gene_names
Caption: To identify proteins that colocalize with CEBPA and RUNX**1**  File S1 Supplement ChIP-SICAP results
Genes (102): RPA1, IKZF1, CHD4, THRAP3, UHRF1, RPL23A, CBX3, NOP56, HNRNPR, THYN1, HMGN3, IMMT, UBTF, MAP9, SRSF1, CBFB, TPI1, TCF12, TKT, ISL1, PTMA, WDR76, NUMA1, SMARCC1, TUBA1A, HMGN4, ATF7IP, EIF1AY, SMC1A, DEK, ANP32E, PGK1, RGS10, HNRNPM, EIF4A3, NOP58, ZBTB44, DNMT3A, BAZ1B, GTF2I, HDAC11, MACROH2A2, RAN, TAL1, POGZ, H1-10, EEF2, KIF20A, TCOF1, SAFB, BPTF, PES1, HNRNPU, TMPO, EIF4B, NUCKS1, KHSRP, HNRNPA1, VEZF1, CIZ1, RPL5, PSIP1, FMC1-LUC7L2, SUPT16H, RBBP4, ARHGAP25, SPECC1L, BCLAF1, HP1BP3, BANF1, RUNX1, TALDO1, GPS1, SMC3, MECOM, CGGBP1, POLR2A, PHF6, EIF3H, PARP1, MKI67, ZBTB1, LMNB2, PNN, HDAC1, HNRNPA3, SMARCD2, RPL17, POLR2B, SET, ACIN1, STX4, NONO, TUBB4A, RRBP1, RPL3, PRPF8, CBFA2T3, TLN2, EEF1A1, MCM4, MAX

Column: 41375_2021_1235_MOESM2_ESM.xlsx-MOLM-1_RUNX1-Gene_names
Caption: To identify proteins that colocalize with CEBPA and RUNX**1**  File S1 Supplement ChIP-SICAP results
Genes (71): CBFB, PABPN1, TAL1, RGS10, SMC3, CDCA2, DKC1, RBBP4, DPF2, TRIM28, MBNL1, H2AJ, FLI1, HMGB1, SNRPD3, EP300, DEK, DDX21, HNRNPD, PARP1, CBX3, UHRF1, DDX17, TRIM24, SMARCE1, HMGN5, EWSR1, U2AF2, TAF15, XRCC5, IKZF1, FUBP1, HDGFL3, H3-3B, TMPO, HNRNPA3, DHX38, TLE3, EIF4B, SAP18, CALM2, EPS15L1, KHSRP, IFI16, ERG, HNRNPL, HMGB2, ARID1A, NUMA1, USP31, PTBP3, RCC2, SUMO1, SMARCC1, RUNX1, SMARCD2, RCOR3, LUC7L, GRB2, SRSF1, TCEA1, EIF4A3, TRPS1, GMFG, PDS5A, KHDRBS1, AHCY, PGK1, APEX1, PGD, SUMO2

Column: 41375_2021_1235_MOESM2_ESM.xlsx-HNT-34_RUNX1-Gene_names
Caption: To identify proteins that colocalize with CEBPA and RUNX**1**  File S1 Supplement ChIP-SICAP results
Genes (144): GSE1, WDHD1, SUMO2, RBBP6, ZRANB2, TAF8, NIPBL, NCOR1, NOP2, BMS1, PCNP, DNMT3B, RPS8, GATAD2B, RAI1, CAPZB, RSF1, FTSJ3, KIF5B, UBTF, HNRNPA3, SCAF11, PABPN1, ELF1, RMI1, TERF2IP, SMARCE1, SUGP1, SNRNP200, SMARCC1, SET, RPS18, TBL1XR1, RBM15, SCAF4, SMC2, GPATCH4, SUPT6H, DDX24, RIF1, NFATC1, ZEB1, PHF14, EDF1, RAVER1, PPM1F, PYCARD, EPS15L1, EEF2, PML, TRMT1L, NUMA1, HSPA8, PTMA, THRAP3, NUSAP1, POLR2A, POGZ, EIF1AX, SMARCD2, YTHDF3, HNRNPU, SF3B2, BRD3, PNN, TKT, IK, SMC4, SON, CBFB, MCM4, PCLAF, HNRNPR, CPSF6, SMARCA2, RBM14, EP300, MGA, RPS25, AHDC1, ZNF609, ARID1A, RFC3, POLR2B, TAL1, TRIM22, RPL7A, CDC37, BLM, RPS13, NUDT21, SRSF3, EIF3A, CDC5L, ICE1, NONO, HNRNPH1, SNRPA, BUB3, CBX3, MED7, IKBKG, SMARCC2, DHX38, LASP1, EIF2S2, TRPS1, SF3A1, TRIR, TGM3, THYN1, ILF3, STAT5A, MOCOS, DPF2, FUBP1, BRF1, RUNX1, HMG20A, PRDX1, SRSF4, BCLAF1, KIFC1, PLAA, ZNF740, MSH6, RBBP4, NELFB, TMPO, SRSF5, CORO1A, TCF20, RACK1, RPA1, PDCD11, CREBBP, RSRC2, UBE2I, NSUN2, RPL8, CCNT1, RTCB, SNRNP40, TRIM24

Column: 41375_2021_1235_MOESM2_ESM.xlsx-MUTZ-3_CEBPA-Gene_names
Caption: To identify proteins that colocalize with CEBPA and RUNX**1**  File S1 Supplement ChIP-SICAP results
Genes (44): CHD4, FLI1, HMGB1, GMFG, EIF4A3, RBBP4, PTMA, HDAC1, RPA1, THRAP3, SMARCE1, CFL1, IKZF1, CEBPG, RGS10, SMC1A, TUBA1A, CBX5, DNAJC8, CBX3, GTF2I, CEBPA, SMC3, SRP9, PSIP1, SUPT16H, PDS5B, HNRNPDL, SMARCC1, ADNP, PFN1, HNRNPA1, ANP32E, PARP1, NUCKS1, KHSRP, UHRF1, POGZ, UBTF, HNRNPM, POLR2B, TOP1, SET, DNAH2

Column: 41375_2021_1235_MOESM2_ESM.xlsx-MOLM1_CEBPA-Gene_names
Caption: To identify proteins that colocalize with CEBPA and RUNX**1**  File S1 Supplement ChIP-SICAP results
Genes (42): RBBP4, GTF2I, EP300, CBX3, PARP1, IKZF1, ZNF385D, DEK, SMARCE1, TRPS1, DPF2, APEX1, CDCA2, TAL1, TRIM24, TLE3, HNRNPD, HMGB2, H1-3, SMC3, ERG, TKT, RGS10, UHRF1, CHD4, CEBPA, CEBPG, RCOR3, H2AJ, SUMO2, PDS5A, CBFB, H1-5, HMGB1, SMARCC1, NUMA1, CEBPB, SMARCD2, PABPC1, POGZ, IFI16, FLI1

Column: 41375_2021_1235_MOESM2_ESM.xlsx-HNT-34_CEBPA-Gene_names
Caption: To identify proteins that colocalize with CEBPA and RUNX**1**  File S1 Supplement ChIP-SICAP results
Genes (82): NFATC1, TPX2, RPS8, RNF168, NIFK, DDX24, RAN, SET, ZNF638, POLR2A, ZRANB2, RPS13, CFL1, HNRNPR, BAZ1B, RBM14, PPM1F, DNMT3B, DPF2, SARNP, SF3A1, LBR, XRCC6, SMC3, MYBBP1A, MKI67, RIF1, SNRNP40, PCNP, CBFB, NPM1, RPL7A, TAF8, MOCOS, HNRNPH1, POLR2B, IKZF1, NSD2, NIPBL, KIFC1, SRSF3, BRD3, CEBPA, TRPS1, CEBPB, LMNB2, UBE2I, SMARCD2, SMC2, TRIM24, PDS5B, SMARCA2, HSPA8, ZMYM4, PRKDC, TBL1XR1, RBBP4, CEBPG, NUCKS1, PARP1, PYCARD, SNRPA, PCLAF, ARID1A, HMGA1, GTF2I, MSH6, GATAD2B, PHF14, EP300, TARDBP, POGZ, PNN, RREB1, TCEA1, SERF2, RFC3, CORO1A, HELLS, SUPT6H, S100A4, MAX
